Paper: PMC7352311
Gene lists read by software from the paper's tables and supplementary files (Rummagene). Names were converted to human gene symbols, whatever the organism studied; row order is not kept.

Column: cancers-12-01618.nxml--Unnamed_3
Caption: RUNX1-M151L (glioblastoma), FANCC-c.456+4A>T splice site/exon skipping (anaplastic astrocytoma), and MUTYH-G396D (alveolar soft part sarcoma) (**Table 2**)  ACMG classified pathogenic/likely pathogenic variants detectedBRCA2SDHASDHCRUNX1FANCCMUTYH
Genes (57): ARID1A, ARID2, ATM, ATR, AXIN2, BARD1, BRCA2, CDKN2A, CEBPA, CHD1L, CHEK2, CREBBP, CSF1R, CTCF, CTNND1, DICER1, DLC1, EGFR, EPHA2, EXT2, FBXW7, FIP1L1, FOXL2, GPC3, HRAS, IDH1, IGF2R, KIT, KMT2C, LATS1, LZTS1, MAD1L1, MCC, MET, MSH2, MUC4, MYC, NOTCH2, NSD2, NUP98, PDGFRA, PIK3CA, PPP2R5C, PTCH1, RB1, SDHA, SDHB, SDHD, SETD2, SMARCA4, STARD13, TET2, TNFAIP3, TP53, TRIO, TSC1, TXNIP

Column: cancers-12-01618.nxml--Gene
Genes (6): BRCA2, FANCC, MUTYH, RUNX1, SDHA, SDHC
